Paper: PMC9121804
Source: Rummagene, which extracts columns of genes from supplementary tables. Genes are given as human symbols even where the study used another organism, and not in the table's order.

Column: nzac044_supplemental_file.docx-0-GENES
Caption: Click here for additional data file
Genes (11): ABCB5, ABO, BNC2, GBGT1, ITGAM, ITGB2, NFATC2, PRKN, PTPN14, SLC35F1, STK25
